Gene lists read by software from the paper's tables and supplementary files (Rummagene). Names were converted to human gene symbols, whatever the organism studied; row order is not kept.

Genes (6): CD163, CD68, FCGR1A, GFAP, PECAM1, TSPO
Column: 401_2024_Article_2822.nxml-Table_2-Antibody

Paper: PMC11564344
